Paper: PMC9448762
Source: Rummagene, which extracts columns of genes from supplementary tables. Genes are given as human symbols even where the study used another organism, and not in the table's order.

Column: 41419_2022_5210_MOESM1_ESM.docx-1-Gene_symbol
Caption: Further details of the Materials and methods are provided in the **Supplementary Materials and Methods**  Supplementary Materia
Genes (36): ACER2, ACER3, ASAH1, ASAH2, B4GALT6, CERK, CERS1, CERS2, CERS3, CERS4, CERS5, CERS6, DEGS1, ELOVL6, FAAH, FAAH2, GBA1, GBA2, GLA, NAAA, SAMD8, SGMS1, SGMS2, SGPL1, SGPP2, SMPD1, SMPD2, SMPD4, SMPDL3A, SMPDL3B, SPHK1, SPHK2, SPTLC1, SPTLC2, SPTLC3, UGCG
